Paper: PMC9721618
Source: Rummagene, which extracts columns of genes from supplementary tables. Genes are given as human symbols even where the study used another organism, and not in the table's order.

Column: elife-78216-supp4.docx-0-Human
Caption: of the proportions of PNECs detected in the two scRNA-seq datasets is provided in **Supplementary file 4**  Summary of mouse and human peptidergic gene expression in PNECs
Genes (95): UCN, CCK, DBI, TRH, IGF2, PYY, UTS2B, GIP, MLN, CORT, KNG1, APLN, EPO, IGF1, NPVF, INS, PRLH, CHGA, FSHB, AVP, PRL, ADM2, HAMP, GALP, NTS, SCG5, VIP, GHRL, UCN2, RETN, PMCH, NMB, SCT, PCSK1N, TAC1, NPFF, SCG2, SST, NPY, PDYN, PROK1, NPPB, NMU, GRP, NMS, PTHLH, INHBB, PTH, HCRT, ADIPOQ, ADM, AMH, AGT, NPPC, SCG3, GNRH1, GCG, PROK2, AGRP, BGLAP, CGA, VGF, NPPA, NPS, IAPP, CHGB, NPB, ADCYAP1, GAL, THPO, CALCB, GNRH2, CALCA, GAST, PPY, CARTPT, RLN1, CRH, PENK, UTS2, REN, LHB, POMC, EDN2, OSTN, LEP, EDN1, PNOC, INHA, GH2, UCN3, NPW, GHRH, OXT, INHBA

Column: elife-78216-supp5.docx-0-Gene
Caption: to eight different neuropeptides and/or peptide hormones, typically with different expression patterns and functions (**Supplementary file 5**)  PNEC peptidergic genes, receptors, and classic functions
Genes (47): NPB, GRP, CRH, PNOC, CARTPT, UCN2, IGF2, EDN3, CCK, EDN1, AGT, NPFF, INHA, UTS2, TRH, INHBB, NPPC, AGRP, NPPB, UCN, HCRT, NPY, PRLH, PCSK1N, GNRH1, INHBA, NMB, OXT, PROK2, NPW, NPPA, LHB, KNG1, IAPP, ADCYAP1, SCG5, DBI, GNRH2, CALCB, IGF1, GHRL, UTS2B, SST, GAL, VGF, THPO, ADM

Column: elife-78216-supp5.docx-0-Receptor_genes
Genes (23): TRHR, GPR68, TGFBR3, NPR1, ADCYAP1R1, OXTR, PRLHR, EDNRA, GNRHR, NPR2, C1QBP, IGF1R, NMBR, LHCGR, PROKR2, MPL, GRPR, GHSR, GALR1, BDKRB1, OPRL1, EDNRB, UTS2R

Column: elife-78216.pdf-15-Unnamed_2
Genes (5): SCG5, CHGA, CALCA, CHGB, IGF2

Column: elife-78216.pdf-16-Unnamed_0
Genes (8): CHGA, CHGB, PCSK1N, INHBA, ADCYAP1, CALCB, POMC, INHBB

Column: elife-78216-supp2.docx-0-Gene
Caption: four (Calca (encoding calcitonin gene-related peptide CGRP), Ascl1, Syp (synaptophysin), and Chga (chromogranin A)) (**Supplementary file 2**)  Extant PNEC markers
Genes (14): SV2A, GRP, NCAM1, B3GAT1, ENO2, ASCL1, CALCA, UCHL1, CHGA, SYP, SST, PYY, PENK, CCK

Column: elife-78216-supp7.xlsx-S7a_-_Mechanical-Table_S7_Sensory_genes_human
Caption: because histamine is predicted to be made by mouse (though not human) PNECs (see **Supplementary file 7**)  Sensory genes (human).(a) Mechanical. (b) Thermal. (c) Mrgprs. (d) Acid. (e) Oxygen. (f) CO2. (g) TRP family. (h) Olfactory. (i) Pheromone. (j) Taste. (k) K2P channels. (l) Kv channels
Genes (20): TMC2, PKD1, KCNK10, TMEM63A, TRPC6, TRPC1, TMIE, TMC1, TRPC5, PKD2, TRPC3, PIEZO2, TRPC4, PKD1L2, CASR, STOML3, PKD1L1, LHFPL5, KCNK4, KCNK2

Column: elife-78216-supp7.xlsx-S7b_-_Thermal-Table_S7_Sensory_genes_human
Genes (7): TRPV1, TRPA1, TRPV4, GRIK2, TRPM8, TRPV3, TRPV2

Column: elife-78216-supp7.xlsx-S7c_-_Mrgpr-Table_S7_Sensory_genes_human
Genes (7): MRGPRD, MRGPRX1, MRGPRX3, MRGPRX4, MRGPRX2, MRGPRE, MRGPRF

Column: elife-78216-supp7.xlsx-S7d_-_Acid-Table_S7_Sensory_genes_human
Genes (11): KCNK3, ASIC4, GPR65, KCNK5, GPR68, GPR132, ASIC1, GPR4, ASIC3, ASIC2, KCNK9

Column: elife-78216-supp7.xlsx-S7e_-_Oxygen-Table_S7_Sensory_genes_human
Genes (21): KCND3, EGLN2, CYBB, KCNC4, ARNT, OR51E1, EGLN3, HIF1A, RAC1, KCNK9, HIF1AN, KCNK3, EPAS1, RAC2, OR51E2, KCNC3, CYBA, NOX1, NOX3, HIF3A, EGLN1

Column: elife-78216-supp7.xlsx-S7f_-_CO2-Table_S7_Sensory_genes_human
Genes (15): CA4, CA10, CA6, CA9, CA13, CA14, CA3, CA11, CA1, CA7, CA8, CA12, CA5B, CA2, CA5A

Column: elife-78216-supp7.xlsx-S7g_-_TRP-Table_S7_Sensory_genes_human
Genes (28): PKD1, PKD2, TRPM8, TRPM2, TRPC6, TRPV4, TRPM1, TRPV1, TRPM4, TRPC4, TRPV2, TRPM3, MCOLN1, TRPV5, TRPM6, TRPV6, TRPC1, TRPA1, PKD2L2, MCOLN3, TRPC7, TRPM7, PKD2L1, TRPC3, TRPM5, MCOLN2, TRPC5, TRPV3

Column: elife-78216-supp7.xlsx-S7h_-_Olfactory-Table_S7_Sensory_genes_human
Genes (336): OR5M8, OR6Y1, OR1F1, OR2T33, OR10H2, OR5H2, OR10G2, OR3A2, OR2C1, OR5H1, OR6C75, OR1J4, OR4N2, OR2T10, OR52W1, OR5A2, OR2T11, OR2V1, OR6C2, OR51A4, OR2J2, OR2W3, OR5B17, OR4D9, OR1A1, OR6C74, OR1S2, OR2F2, OR4C12, OR52I2, OR4A47, OR51E1, OR13J1, OR13A1, OR4C6, OR5B2, OR2L5, OR2T29, OR2B11, OR2Y1, OR5H6, OR6C4, OR2A12, OR52M1, OR1D5, OR52I1, OR7C2, OR2T12, OR5AP2, OR6C1, OR4F21, OR10A4, OR2S2, OR4N4, OR10A2, OR4C16, OR2M2, OR4K14, OR10K2, OR10H5, OR2G2, OR11H1, OR56A3, OR11H4, OR6C70, OR6C3, OR10A5, OR12D3, OR2T3, OR5I1, OR1D4, OR10AG1, OR2A25, OR4F15, OR5K1, OR56A5, OR5M3, OR51F2, OR6N2, OR10K1, OR2T5, OR5AS1, OR5AC2, OR51G1, OR5M10, OR2G6, OR2Z1, OR6A2, OR10W1, OR4Q3, OR5M1, OR10AD1, OR2A5, OR51B2, OR5B3, OR7A5, OR4L1, OR2T8, OR14A16, OR52E4, OR1C1, OR52B6, OR5D13, OR4A16, OR1M1, OR52E8, OR5AN1, OR51A7, OR4F16, OR10X1, OR52K1, OR11H2, OR2T4, OR52N5, OR56A1, OR1J2, OR10Q1, OR4D2, OR5B21, OR2AG1, OR52A1, OR4N5, OR14J1, OR5M11, OR1L6, OR5T2, OR10J5, OR51M1, OR5D14, OR13F1, OR6Q1, OR1J1, OR6P1, OR4X2, OR6M1, OR52A5, OR5AR1, OR2A4, OR5K4, OR1S1, OR6K2, OR52E2, OR12D2, OR52L1, OR4K13, OR52N2, OR13G1, OR2H1, OR10G8, OR4C46, OR11A1, OR2A2, OR52J3, OR56B1, OR5T3, OR4S2, OR2T1, OR51L1, OR10H1, OR13C2, OR1D2, OR10R2, OR4S1, OR4C13, OR4A5, OR13C3, OR10H4, OR4P4, OR7D4, OR7D2, OR2AG2, OR6B3, OR2L2, OR51D1, OR1I1, OR52B4, OR56A4, OR4D6, OR10J1, OR6N1, OR4K2, OR13C5, OR4F6, OR6K6, OR4F17, OR5W2, OR2B3, OR4C11, OR1G1, OR5L2, OR10S1, OR6K3, OR2M5, OR4D10, OR5AK2, OR1L1, OR1K1, OR4D5, OR1Q1, OR2L13, OR52D1, OR7A17, OR52K2, OR3A3, OR4X1, OR5A1, OR4F3, OR5P2, OR10T2, OR10G4, OR2B6, OR10P1, OR5H15, OR6F1, OR5H14, OR2H2, OR2A42, OR5M9, OR2T34, OR2AK2, OR1L8, OR51A2, OR10V1, OR1N1, OR1N2, OR52N4, OR5D16, OR13H1, OR2A1, OR6C6, OR4K5, OR13D1, OR2V2, OR2T35, OR51F1, OR2D2, OR11H12, OR56B4, OR4M2, OR6B1, OR1L3, OR6C65, OR10A7, OR13C8, OR4F5, OR4E2, OR51I1, OR6V1, OR6T1, OR5D18, OR2L3, OR5AU1, OR51B4, OR4K1, OR10C1, OR2G3, OR4C45, OR2C3, OR13C9, OR51V1, OR2D3, OR4F29, OR10Z1, OR8U3, OR3A1, OR13C4, OR11L1, OR5J2, OR14C36, OR6C68, OR11H6, OR1B1, OR2T27, OR5F1, OR4M1, OR2L8, OR51S1, OR2A14, OR10H3, OR2AP1, OR51E2, OR51G2, OR6B2, OR51Q1, OR2J3, OR2M3, OR52B2, OR4D1, OR1E2, OR1A2, OR51I2, OR2A7, OR4K15, OR6X1, OR1L4, OR4C15, OR52N1, OR51B6, OR52R1, OR5K2, OR5L1, OR52H1, OR5T1, OR5P3, OR11G2, OR6C76, OR14I1, OR2T6, OR2T2, OR1E1, OR4B1, OR10G7, OR5B12, OR10A3, OR6S1, OR51B5, OR5C1, OR4K17, OR52E6, OR2AT4, OR2M4, OR2AE1, OR2M7, OR4D11, OR2B2, OR10A6, OR4C3, OR4A15, OR5K3, OR10G9, OR7A10, OR5V1, OR10G3, OR7C1, OR2K2, OR51T1

Column: elife-78216-supp7.xlsx-S7i_-_Pheromone-Table_S7_Sensory_genes_human
Genes (11): VN1R5, VN1R3, VN1R2, TAAR8, VN1R4, TAAR2, VN1R1, TAAR1, TAAR6, TAAR9, TAAR5

Column: elife-78216-supp7.xlsx-S7j_-_Taste-Table_S7_Sensory_genes_human
Genes (30): TAS2R5, PKD1L3, TAS2R7, TAS2R45, TAS2R41, TAS2R46, TAS2R40, TAS2R60, TAS2R30, TAS1R1, TAS2R38, TAS1R2, TAS2R42, TAS2R19, TAS2R1, TAS2R20, TAS1R3, TAS2R9, TAS2R3, TAS2R4, TAS2R10, TAS2R43, TAS2R14, TAS2R50, TAS2R16, TAS2R8, PKD2L1, TAS2R39, TAS2R13, TAS2R31

Column: elife-78216-supp7.xlsx-S7k_-_K2P_channel-Table_S7_Sensory_genes_human
Genes (14): KCNK3, KCNK9, KCNK2, KCNK16, KCNK6, KCNK12, KCNK1, KCNK18, KCNK4, KCNK7, KCNK13, KCNK15, KCNK5, KCNK10

Column: elife-78216-supp7.xlsx-S7l_-_Kv_channel-Table_S7_Sensory_genes_human
Genes (73): KCNH8, KCNF1, KCNJ3, KCNB2, KCNJ6, HCN2, CNGA2, KCNC2, KCND1, KCNH5, KCNA7, KCNH1, KCNJ16, KCNS1, KCNS3, KCNV2, CNGB1, KCNU1, KCNV1, KCNH3, KCNJ5, CNGA4, KCNJ12, KCNH2, KCNH6, KCNJ2, KCNB1, KCNN3, KCNG4, KCNC3, KCNG2, KCNMA1, KCNC4, KCNN1, KCNG1, KCNQ3, KCNH7, KCNQ1, KCNA4, KCNA6, KCNJ1, CNGA1, KCND3, KCNQ5, KCNN4, KCNQ2, HCN4, KCNT1, KCNA5, KCNH4, KCNA10, HCN3, CNGB3, HCN1, KCNJ13, KCNJ4, KCNC1, KCNJ11, KCNN2, KCNA2, KCNG3, KCNT2, KCNJ10, KCNJ14, KCND2, KCNS2, KCNQ4, CNGA3, KCNJ15, KCNJ9, KCNA1, KCNJ8, KCNA3
